Source: Rummagene, which extracts columns of genes from supplementary tables. Genes are given as human symbols even where the study used another organism, and not in the table's order.

Genes (16): CCDC181 NR5A2 DNAI3 SOAT1 NPHS2 LEMD1 CACYBP ARID1A FOXD2 RCC2 NMNAT1 COL11A1 L1TD1 DYNLT5 TAL1 GMEB1
Column: 41523_2026_1076_MOESM1_ESM.pdf-1-Gene

Genes (20): KCNC2 HOXC13 PAX2 OSBPL5 HNRNPF SPAG6 RASGEF1A NTM TCERG1L TSSC4 TMEM63A VAX1 PAX6 NUDT13 TSPAN14 PDE1B CRADD GSX1 MACROD1 GATA3
Column: 41523_2026_1076_MOESM1_ESM.pdf-2-AL445423_3

Genes (17): SOX1 MT1A IRF8 CDX2 C14orf39 EPSTI1 MT1M USP7 RAB11A OTX2 DIO3 BCL6B ZIC5 SKOR1 SCAMP5 CLDN10 PLEKHH1
Column: 41523_2026_1076_MOESM1_ESM.pdf-3-PLUT

Genes (18): PIEZO2 MEIS1 HOOK2 ZNF586 FAM20A ZNF69 JAK3 NTN1 CCDC8 GATA6 UBB SALL3 APC2 LDAH HMSD RTN4 ONECUT2 PALM3
Column: 41523_2026_1076_MOESM1_ESM.pdf-4-BCL6B

Genes (18): PSMF1 EOMES CD40 TEX264 GAL3ST2 PAX3 SATB2 FOXA2 SIM2 TCF20 KLHL23 TRH SOX14 HOXD12 CMSS1 ITPRIPL1 CLIC6 SLC17A9
Column: 41523_2026_1076_MOESM1_ESM.pdf-5-DOK1

Genes (13): TENM3 AHRR BCL6 PCDHGA1 CCL28 PHOX2B ARHGEF26 PITX1 CDKL2 CMBL ZIC1 POU4F2 ZIC4
Column: 41523_2026_1076_MOESM1_ESM.pdf-6-ZIC4

Genes (19): PSMG4 HSPA1A ADRB2 NR2E1 COL21A1 CRYBG1 PCDHGA1 CARD11 GRM1 COL9A1 NKAPL IRAK1BP1 BRD2 OLIG3 H3C1 FLOT1 NXPH1 SIM1 HTR1B
Column: 41523_2026_1076_MOESM1_ESM.pdf-7-PCDHGA1

Genes (10): NPY EYA1 LPAR1 PTPRN2 TAC1 NPBWR1 PGAP4 CLTA NCOA2 TRIM4
Column: 41523_2026_1076_MOESM1_ESM.pdf-8-AC003986_1

Paper: PMC13754801
